Paper: PMC10809117 (part 1 of 5)
Gene lists read by software from the paper's tables and supplementary files (Rummagene). Names were converted to human gene symbols, whatever the organism studied; row order is not kept.

Column: main.nxml-Table_2-Gene
Genes (32): ARC, CA2, CBX4, MUC3A, ZNF296, SEPTIN2, NXF1, SGK1, EGR2, RASD1, GDAP1, RHOB, FRG2C, CCDC137, GPSM2, NRARP, MYLIP, CCN1, PWP1, LANCL2, GCLM, CCN2, JUNB, GADD45B, RGS2, BCL2L11, LOC124900276, NFKBIA, EIF4G2, LSMEM1, RASL11B, RSRP1

Column: main.nxml-Table_3-Genes_enriched
Genes (13): PCSK6, CSF1, RARB, PLIN2, LUM, BEND4, ANGPTL4, POFUT4, PLS1, LMO2, LGR6, ADAMTS20, CCDC13

Column: mmc1.pdf-2-NR1H4
Genes (16): PLEKHS1, SCNN1B, RANBP17, SPINK5, PLA2R1, UGT3A1, PIK3C2G, SFTPA1, OR4K2, TTC6, PI3, PAX5, SLPI, PLCZ1, SSC5D, SLC18A3

Column: mmc5.xlsx-Sheet1-Supplementary_Table_3_List_of_all_differently_expressed_genes_by_treatment
Genes (1266): F2R, ZNF207, GEM, FAM110B, BAMBI, TBC1D24, FYTTD1, RNF6, SLC43A1, POLG, PTCHD1, HS6ST2, ZNF548, COL4A2, GLMN, EPHA5, HAS3, RPAP2, HNRNPDL, NUP62, C21orf58, NRXN1, MTCL1, TRPM6, RAI1, LMF2, CSNK1G2, CKB, INTS11, TNFRSF10B, RMDN2, RCOR3, ARSG, TYMS, GALNT16, FSCN1, NUFIP1, FBLN1, NSD2, FCGRT, SPRTN, ZBTB35, ZNF530, UBAC2, TSPAN31, EDA, GRAMD1A, POLD1, BEX2, RHOB, CCNB2, PSMB3, UBL4A, TLE4, FBF1, STAMBP, TMEM138, SLITRK5, STAT3, CYB5R5, XXYLT1, PUS7, FHL1, TFPI2, MRPL46, GPATCH2, RASSF5, CABP7, PLCD3, GATA2, IVNS1ABP, GLCE, WT1, PAM, SH3BP5, ANKRD27, PLCB3, CTNNBL1, TAB1, PHF20L1, ADRM1, DNTTIP2, NT5C2, ARHGAP4, HNRNPM, KCND2, ABHD3, ZNF395, MYOF, SRSF6, HES1, JUNB, SP9, WDR45B, APOLD1, MAPK12, GRID1, UTP14A, GRSF1, SUSD5, MMP2, HADH, IDH3A, FUZ, ARR3, TONSL, ZNF223, LBR, TRMT1L, NFKBIZ, TM7SF2, BPIFB3, ISOC1, SREBF1, NRP2, OIP5, ACSS1, REEP2, UBTF, ROR1, ERRFI1, ACTR3C, MCM6, CPNE8, ZBTB2, USP11, MELTF, ZNF615, PPP1R26, PON2, CPEB2, STK17A, STX10, NRBP2, FAM78A, EPB41L1, PBK, FZD5, RAC3, DLX2, ZNF155, CCNL1, INA, FUBP1, ZBTB1, MT-ATP6, ARMC8, DHPS, ABCA2, GPR153, NOP2, OSBPL1A, SUPV3L1, ZMYM5, FAM53B, IK, RPGR, NANOS1, MACROD1, SYTL1, DAND5, FUS, CHEK2, FAXDC2, LNP1, WNT11, SMUG1, FDXR, SHROOM2, MFSD2A, RBM39, PTPRB, CLDN2, IL1R1, RNF26, CUEDC2, NFKBIE, ZNF267, MAP2K7, COX10, ERBB2, LAPTM4A, C2orf68, ASTN2, SREBF2, INSYN2A, XBP1, RIOK3, RMND5B, GDAP1, ZNF256, STAG3, FBXO4, GINS4, MAD2L1, CCNE2, TYRO3, ZNF219, NDRG1, MELK, HDAC6, EGR2, SPARCL1, TRAP1, SRPX2, BBS7, PPM1M, CXCL8, PIM1, CHODL, CTSL, TAOK3, IL1RAP, VTA1, ANOS1, PAQR4, PRPF39, BMPR1A, CCN1, MAP3K6, PEX12, ALDH1A3, WDR1, EFNB1, ZNF875, SPC24, ZNF44, ZNF160, PTPRJ, RMC1, EML2, DRC9, ZNF596, SH3GLB2, GPAT3, NUAK2, RGS12, EPC1, KIF5C, POMGNT2, LRP5, CDCA3, GPC4, PMM1, TMEM87B, ZNF583, SLC4A1AP, MYOD1, CTSS, CDC25B, RHOT1, CITED2, SOCS3, AMPH, RECQL4, PRIM1, TCF3, KIAA1217, CMBL, DCLRE1C, CYP4V2, NOS2, CABLES2, NKX3-1, CIB2, DPYSL4, EXTL3, NEMP2, UCP2, DAAM2, PLEKHA6, RFC5, TIPARP, RACGAP1, BMAL2, LHX4, KIF22, SEMA3F, CCNF, SPOCD1, KCNJ4, DDX20, SNTB2, CTNNAL1, E2F1, RNF144A, PTGS1, PFKP, KBTBD2, KCNN1, EPC2, OTUD6B, BCO1, CEMIP, PHGDH, GPSM2, TLE1, CDHR1, ARRDC4, COCH, DUSP6, PSMC2, TM7SF3, LSM14B, FADS1, PPARG, TBC1D15, BCL10, ZNF829, MPRIP, CAMK1D, CELF1, GAREM2, HSD17B2, PAF1, TUBA1B, CDKN2B, SCG2, GNG4, SLC35D4, CPNE1, SEMA3C, WSB2, KMT5A, EMD, CYP27C1, KIF20A, DKK3, DPP6, NUDT15, TOM1L1, ZNF57, MAP2, PLPP3, PCTP, TMEM255A, CRTAC1, ADAMTS1, SDAD1, VANGL2, POP4, DHX29, CAMSAP3, RASSF2, KRT80, INF2, RIOK2, VPS26B, PLS3, LCA5L, GRAMD2B, LTAP1, GRAMD4, SLC2A9, DTNB, REEP5, ARSJ, PKN3, CPT1C, EFS, SLC13A2, KPNA2, MOV10, POLR3C, LTO1, TTC13, RPA1, UGDH, AMOTL2, ARHGAP28, NUP210, SCUBE3, PRKAG2, TLCD3B, RSRC2, SPRY2, MTHFD1, RASD1, FCER2, POLR2D, ST6GALNAC5, GSS, CBX4, ORC3, BUB3, STAT5B, CHMP2B, TRIP13, SORD, NELL2, DARS2, SKP2, HBEGF, BRD3, TMEM68, NAP1L2, B4GALT2, POU3F3, PLAA, KIF2C, GTF2IRD1, TEAD4, GALNT15, MET, PAPSS2, SLC20A1, ZNF708, TMSB15A, PCED1A, EMILIN3, SYNGR1, LYPD6, MAFB, LOC124904774, INPPL1, ADCYAP1, CAND2, RSU1, ZC3H10, PODXL2, SLC29A4, RFK, HUNK, CA4, ACOT7, MGAT5, NCS1, TMEM116, CFL2, TRMT6, PER3, GINS1, GUCD1, TMEM263, FOS, B3GNT5, KCNK3, TMEM87A, ZNF557, ZNF273, BTG2, DCT, SLC22A17, PLXNB2, AURKA, MARS1, ATG14, TBC1D1, ST3GAL1, SHMT2, TIMP2, TMTC4, CAMKV, ELAVL1, FBXL4, TRAF7, LIPG, NEURL1B, KITLG, ARL15, CDC20, LMLN, SLC16A6, CDC25C, GPNMB, DPYSL3, FKBP4, CEP95, TMX2, PTGR3, MYBL2, SOX3, VGF, PDE9A, MRO, DCUN1D5, PACSIN3, CDH20, MRPS18C, DZANK1, ECE1, ITPRIPL1, SEMA4D, CFAP53, DLX4, CHCHD7, DERL2, AHDC1, FN1, ALDH1B1, ZNF222, SOD2, DDHD2, RYR2, CBLN1, ZBTB47, HOXC8, TTC19, SYNDIG1, JPT2, CABP1, KCNF1, SCARA3, ARSL, TLX2, TIMELESS, GATAD2A, ADCY3, GSTZ1, SLC33A2, TBC1D23, P4HB, NFATC2, S100A10, LRPAP1, BCKDK, CDH18, CCKAR, LLPH, TMEM132A, CCNI, ST7, CORO1A, PRKD1, RNPC3, LGALS9, RGS2, RBAK, YPEL1, SYK, KBTBD8, PPP1CC, POLH, MFSD11, ACTMAP, LRP4, AIG1, MSX2, CLK4, CNTN4, TUT7, PLRG1, RRP15, CDCA4, FOXN4, FAM117A, KCNC1, CROT, CCDC61, OSBPL10, TUFT1, OLIG2, PSPC1, PKM, RPL36A, RBM34, RARS2, LMTK1, FAABTP, LYPD1, DYRK3, SPAG5, ZNF383, DUSP10, GRAMD1C, SYT1, DNAJB1, BTBD2, B4GALNT4, ADORA1, CXCR4, NTMT2, TSNAX, LOC107986346, PDPN, UBA5, MMP19, NEDD9, RRM2, GRIK2, ECD, PHF21B, LIG4, CHURC1, TP73, RGS6, RGMA, RNASEH2A, ZNF672, CDKN2AIP, LOC124904228, KCNJ2, SETD4, PLD2, ERC2, SACK1D, TRIP4, S1PR3, SAFB2, SNCA, PRTFDC1, FAM135B, CELSR2, NCAPG, PTGFRN, ZNF791, RNF115, SLC35F4, CAB39L, PRNP, FUCA1, CRBN, NEFH, LIF, SPRY1, RBM48, DDX5, TOX3, CCNYL1, WASF1, CREB3L2, REXO2, EIF5, UBLCP1, RARS1, CALM3, ASCL1, BMP2, SAMD15, FIRRM, SLC1A3, EGLN3, DDAH1, HOXA13, TJP3, LOX, ZNF229, NDUFV1, CENPA, TNFSF9, RHBDL3, CRISPLD2, ATP1A1, SLC16A2, DPH3, PKIA, SRSF5, LARGE1, TSLIG3A, CNIH2, IL21R, EDARADD, NOG, FCHO1, OFD1, CPLX2, DYNC2I2, ARHGAP32, FAM171A2, DHODH, STIM1, ADGRB2, EEA1, SYTL4, EFR3B, FAM78B, COMMD6, CEP43, WFIKKN2, ADAMTS15, TIAM1, OSBPL9, GPAT4, NINJ1, TTC31, ADGRA2, SERINC1, SH3GL2, SLC25A21, CARD8, S1PR1, PCBP2, RPUSD4, RPP40, C6orf141, TMTC1, DOK5, CRX, TMEM141, AARS1, MAST1, LIX1L, GYG1, GHR, SERPINB8, NCAPG2, HNRNPA1L2, ZMPSTE24, IDH2, BPIFB4, RCC1, ARHGAP18, NCAPD2, ANKRD33B, JPH3, ZNF568, CXCL12, FDPS, RGS3, OLFM1, ZNF350, GBP1, SAMD13, DDO, CXXC5, GPATCH8, NSFL1C, AP1S2, EIF1AD, PALM, GRIN2A, QNG1, PSMD11, C1orf21, GRIP1, DLG4, KIF18B, TP53, WASHC2C, DUSP7, SMAD6, GLS2, ARHGEF25, DPYSL5, REEP1, ARRDC3, COL8A1, CHD5, ZNF441, ZDHHC8, ZNF10, TMEM44, CENPI, POLR2A, RRM1, TBX18, KLF5, LOC124900276, TSPYL2, PNO1, AUH, ARHGAP9, TBK1, FARP1, ICAM1, CDCA7, BZW2, CHMP1B, B4GALNT1, ABL1, RPS10, ZBED8, HNRNPA0, MID1IP1, XPA, CNOT4, CDH8, HSPA5, MCM4, NAA40, C8orf58, ACTG1, NIPSNAP1, FANCL, SNCAIP, DNAJC3, ZNF138, LEO1, ZNF622, NT5DC2, FBXO3, PRPS2, INTS6, TARS2, MAP3K8, CRACDL, FAM177A1, PCF11, SLC30A10, GCLM, PROS1, OLFML2A, CDCA8, ZNF7, KLF10, NRN1, PLPP6, ABHD15, CACNB4, BLZF1, GTPBP4, UFM1, BMP4, TNFRSF21, CCDC66, ST3GAL2, RBM47, SLC17A7, TMEM39A, SFI1, NPIPB3, EIF2S3, TXLNB, VPS4A, TOB1, PLXNB3, ADCY9, TNC, DIO3, FOXM1, NUDT7, TIMP3, PHF19, SULF2, RBM10, EIF5A2, NSG1, MYO1C, TBX3, LTV1, OTULINL, DGKI, ACBD4, EBNA1BP2, LRRC20, RP9, KLHL13, TMCC3, NKTR, ACBD3, RNPEP, C22orf39, PARVG, ERMAP, RAD21, TRIB1, SLC35E3, MLLT3, MPHOSPH10, STEAP3, FRMD4B, GPR161, VOPP1, VPS16, ZFP28, HMGN2, GALNT18, ZMAT3, HTR1A, GPATCH1, MMP16, POLR3F, KIRREL2, DR1, NR2F6, MAPK3, PASK, CNKSR2, SLC45A3, ERMP1, HEXIM1, DLX3, LIG1, IRF1, PHLDA1, TDRP, PPP1R15A, VPS45, CCNJL, HLX, TMEM97, DLEU7, L1TD1, RAD54L, TYW1, SDC1, RELL1, TM2D2, AURKB, HHEX, INTS6L, PURG, KANSL3, SLC22A23, RCOR2, RNF19B, LZTS1, TMEM63B, SLC38A1, PHC2, CCN3, THBS1, GTF2E1, PAK3, FAM161B, COASY, GPR135, SLC16A10, PNPT1, KLF7, GADD45B, NIBAN2, LANCL2, LMNB2, KLF2, INHBE, ST8SIA5, CORO1C, EIF4A2, SMAD7, IGSF9, DYNLT3, INSM2, VGLL4, PACS2, HS6ST1, C3orf62, CNP, NNT, PLK2, PDE2A, PRPF38A, PAPPA2, ENO3, VMA12, NHERF1, FZD8, OPCML, SRRM1, INSR, ELFN1, SAE1, TUBB2B, TXNDC16, PTPRS, PPP1R2, FTSJ1, CCNG1, CXADR, SMAD1, GCNT1, ZNF18, NEK3, PRELP, DCLK1, FAM76A, CFAP44, MATN2, ODR4, GSPT2, TFDP1, WASF3, SEC61G, ALPG, FAM171A1, GOLGA7B, GTF2B, CPXM1, VPS35L, CCDC43, DEPDC1B, GLUL, GK, GPR12, TTC14, ETS1, TACC3, ITGA6, SFPQ, ST8SIA6, VEGFA, RBM11, CLDN1, PTDSS1, MFNG, TRIM51G, RPE65, SNAPC1, GPD1, SCD, PFKL, UHRF1, ARHGAP24, LOXL4, SAMD11, CD44, DPF3, SUPT7L, PARPBP, ARG2, TAF8, UBP1, S100A6, RABL2A, FANCI, FBXO32, RBM24, RGS9BP, ALKBH3, AFG2B, CKS1B, MGME1, PNRC1, DDX42, NNAT, SCN5A, TSPAN7, LRRC37A3, GRB10, ID2, CDCA5, SEMA3D, TM4SF18, L3HYPDH, TRAPPC6B, SLC5A12, GPM6A, CCDC3, SLC26A4, STARD8, SOX8, FAM174B, PRR14, LZTFL1, RARG, KCNK9, RASL10B, TDP2, CCM2, RAB2B, ELAC1, SCFD2, OPRD1, DNAJC25, SEZ6, DLGAP1, FUBP3, WDR5, ULBP3, TTC8, SERGEF, ZNF181, CRISPLD1, HAUS7, PSRC1, USP44, ZNRF2, FEN1, DOK6, DENND2B, NR4A3, ADAMTS7, HSPA14, ZNG1E, HAUS4, MLLT1, PEX3, PUDP, FRMPD2, CPNE4, NDST1, GPC1, VAT1L, LRATD1, WDR43, MED25, GRK5, ARAP1, EPN1, GDA, KDSR, ZNF493, DSCC1, RNASEH2C, NOLC1, SEL1L3, SYN2, RXRA, SEPTIN2, PKDCC, SAP30BP, LDHA, TJP1, ZNF721, WHAMM, CTNNA1, ZNF227, PPP2R2C, CACNA1E, UTP3, CDC42EP4, LITAF, VEGFC, POLA2, AKIRIN1, FGGY, CERS4, ALG14, CALM1, STRBP, WLS, PAPLN, ARHGEF9, ISYNA1, SAPCD2, SYT6, PLP1, RRAGD, HSPA9, SHB, ST6GAL1, GUSB, LETMD1, KIAA2012, EHBP1L1, SLIT3, TRIB2, PRXL2A, GTSE1, ZNF354A, PER2, PCCB, FOSB, DUSP12, IGSF3, MAPK11, TRIM38, FANCG, MTHFD2, GALP, KAT8, PGBD1, LRRC39, SPMIP4, HELQ, SELENBP1, ARHGDIB, APOL6, SLC25A22, DHCR24, PGGT1B, LPCAT3, MT-ND1, SFRP1, KCNS3, CCN2, CASKIN1, LRRC8A, DNASE1L1, AGBL1, TBX21, SLC4A7, CUX2, SUN2, CGNL1, GNB3, ARC, FYRD1, FKBP15, SNAI2, FKBP5, GOLGA5, ZNF26, SETD3, ARHGEF39, ANKS6, COX19, RRP36, DDX17, CENPB, EPM2AIP1, DDR2, ID4, ITPRIP, ULK3, SRSF2, GPATCH11, ADCY1, ANXA1, AKNA, FMO5, MAPKAPK5, ING3, ANKRD1, TRIL, NES, CDK2, CREB5, TNFAIP3, SCMH1, ZNF606, ODF2, DPAGT1, ZNF846, STON1, CAPRIN2, S100PBP, POGLUT1, ZNF114, RAB31, LINGO1, ZNF766, IRF2BP2, L3MBTL3, IGFBP3, ALKBH8, DPYSL2, MPND, MXD3, ZSCAN5A, BIRC5, LTA4H, RTL9, SOX5, EPDR1, ZNF174, LIMA1, CDK5R1, THAP2, UTP15, RBM8A, H3C6, METAP1, MANF, CCNB1, MAFA, PAQR5, CCL2, RBBP7, CLN5, SBK1, NOTCH1, ZNF528, ZNF701, MSANTD2, CDK1, MGAT2, MTA1, POC1A, CA10, RND3, PRICKLE1, SAFB, TTYH3, RPGRIP1, ZNF225, GPRIN1, TMEM106C, KIAA1614, SEPTIN9, SV2A, SBDS, ID1, ZNF432, PLAU, ZWINT

Column: mmc5.xlsx-Sheet1-Unnamed_2
Genes (552): GLT8D1, LYPD1, GNB1, PLPBP, XBP1, IRF4, GNG2, VEGFA, CXCL2, TWSG1, ARSG, B3GNT5, GPSM2, RGS2, PHTF1, NPTX2, NUDT15, BCL3, MARCHF3, XYLT2, C11orf96, PTGR3, RCBTB1, BCL10, RFC4, ZNF16, TRIM72, FGGY, GADD45B, OSBPL1A, OTP, MTFMT, RHOB, HSDL1, ARRDC3, BBS2, FZD8, RASL11B, MGAT4A, EFNA5, RASD1, MAPK9, ABTB2, RAP1GDS1, YWHAQ, HEXIM1, BLMH, GALNT17, CCNL2, TRIM49B, SCD5, INTS6L, ZNF823, VDR, PAQR3, GPBP1L1, EPHA4, C14orf132, MDM4, PLEKHO2, YRDC, ZNF703, TSPAN18, SERTAD3, AKAP10, B4GALNT1, DDR2, ZNF121, PLS3, HBEGF, STX7, ACTN2, NXF1, CXCR4, CARD8, CDKN2AIP, MMD, COQ10B, NEUROG2, FKBP15, SLC16A6, PHLPP1, RC3H1, CCNI, PLA2G12A, RBM15, ZNF618, CTNNA1, CFAP96, ZNF850, PDP1, ADAMTS1, NABP1, SERTAD1, FOS, NOM1, NSD2, SEPHS1, SLC15A4, ZNF416, C22orf39, MAFF, YWHAZ, ZNF557, TUBB2A, CAP2, OSGIN1, SLC1A3, EIF3L, GCNA, HAP1, CHODL, SPAG5, RSRP1, ZNF485, SLC35E3, DCAF16, ZBTB7A, CCN2, FBXL12, RASL11A, LSM14B, IER2, LZIC, GDAP1, RAPGEFL1, PCNP, TMEM87A, ZSCAN4, MORN4, FJX1, ARRDC4, DLX2, PHF21B, SOX3, PPM1B, MED17, SOX9, CBX4, PRXL2A, PPRC1, VAT1L, KANK2, ZC3H12A, GLE1, ATP6V1C2, SNX18, CPHXL, LOC124900276, ARMC8, EIF4G2, EGR3, CYB5R5, ZFP36L2, GRPEL1, YARS2, C10orf95, CALM1, NDRG3, MIMS2, VPS4A, TUBA4A, ATG14, MTHFD1, TAF9B, SEMA3C, LOC124903211, BCL6, GLT1D1, TRAPPC14, CHRM4, PEG10, UTP18, LRCH4, PCDH17, H1-0, ZNF264, NBR1, BHLHE40, SLC10A3, DUXB, GPR50, FADS1, PKIA, PNO1, MEX3C, MED26, GPR137B, OLIG2, SKP2, SOCS1, NREP, ZWILCH, EXOC8, PRIMPOL, VOPP1, CCNB2, ELL, TRAK1, H3Y1, JMJD6, GPR3, CSNK1G2, DBR1, AMD1, ZIC3, FAM114A2, ZNF7, IFFO2, TIMM29, EGR2, FOXO4, CACNG4, DPYSL2, AJM1, KCNN2, FOXM1, ZNF664, TAB1, ATXN7L2, HBA2, GRPEL2, MUC3A, SQLE, SOX11, ANKK1, MDFIC, PAPOLA, GPBP1, NCAPG2, SBK1, MAPKAP1, DUSP4, MAVS, STRBP, RRAS, TFAP2C, TRERF1, SRSF2, DLL4, GPC3, CSKMT, ARMC5, PAM, SRP9, MLLT11, IRF1, TIPARP, ALKBH1, ALG6, CDCA7, APOLD1, MFSD2A, TOP6BL, LONRF3, TNFAIP3, UAP1, BABAM2, LRRC75A, GRAMD4, TUBB4B, ZNF57, NUDT19, ADM5, TXNDC16, VCPKMT, ZFP36L1, RPL39L, H2AZ2, ZNF284, TUBB2B, BIVM, RXYLT1, ACTL6A, TRIM48, BECN1, TBX21, ZNF844, PAPSS1, MPPED1, ADGRG6, TBX3, DUSP6, H4C3, KDM4E, VTI1B, PHOX2A, MAN1A1, ADRB1, YPEL1, NPAS3, ADM, TENT5C, PBK, CA2, WT1, CDKN1B, TRIM49C, CCNE2, C1S, ZNF398, KCTD15, DUSP1, FUT4, NR4A3, PTPN6, THBS1, NRARP, GNAO1, TIMELESS, SAR1B, AXIN2, GSPT2, RNF149, DUSP7, C2orf68, SRSF6, HES4, ZNF574, ERRFI1, KAT14, STRADB, DR1, ARHGEF9, ID4, OVOL1, TEX14, ZNF124, IL18BP, CCN1, EGR1, NSG2, NR6A1, GBX2, ZNF394, LSMEM1, LOC102724428, ATXN1, HSBP1, VGF, PARP6, CCN3, GALNT11, RBBP7, SGK1, CTTNBP2, MYBL2, GSDME, PARD6B, ELOVL2, SEPTIN8, RND3, ID1, NDRG4, ALDH7A1, GSTA4, ARHGEF25, ZNF503, RNF182, PAICS, SOCS3, TADA3, CDC37L1, TLE4, KLHL12, NPPC, FGD5, ZNF248, PARP1, IDI1, KLF4, CCNG1, ARMCX3, SLC25A32, FRG2C, MMACHC, H2AX, TARDBP, MAFA, GATA2, TRIQK, RHBDL3, ILF3, RCOR3, RHOV, SPRY2, RNF19B, MAPK10, ZNF14, MTF1, SLC34A2, CCDC127, TMTC4, DDX28, IRX5, KLF2, SIK3, SATB2, IER5L, PER1, GRK5, SCO1, SLC26A4, TMEM138, CPE, PRTFDC1, PLK2, PPP2R2C, POLG2, CRISPLD2, MRAS, ARPIN, CEBPA, LHX1, RIT1, TNC, PCDH9, GRAMD2B, TGFBR2, HMGCS1, NOP2, THAP2, PCDH8, CHAC1, SCFD2, DDIT4, SMAD7, MRPL42, CIMIP2A, FSCN2, CALM3, ID2, DUSP5, ACBD7, CDC42SE2, ZNF200, PRAMEF12, ADAT2, NUAK2, TPD52, CDHR4, PLD6, NEDD9, POU3F3, CORO1C, MAFB, KBTBD8, TFCP2, CERKL, PRMT2, ACVR1, MELK, SCARA3, IGF2, PFN2, ZNF281, RGS12, INSYN2A, DZIP1, ING1, FOXC1, IDH1, RSBN1, KLHDC2, ZNF10, DIO3, ZNF256, VBP1, LOC124901482, RMND1, FIGN, DLX3, JAG1, SLC18A3, ATF3, RAB15, CA8, LOC101929937, DACT3, PIMREG, DDX20, SNAI1, CCDC137, CCNL1, HNRNPK, ARC, FAM222B, ADRB2, NUCB1, TUFT1, EFNA3, SEPTIN2, EPHB3, PCDH7, SSRP1, POLR1C, NFKBIA, SUMO3, GEM, ACSL6, TCF7L2, ZNF408, PCDH19, GNAZ, GDF11, CITED2, DUSP10, SETD3, TNFSF9, LOC124906252, VPS26B, H3Y2, ZNF442, LRRC37A3, PER2, ZNF75D, CPLX2, TCF3, PRELID3B, BCL2L11, MYLIP, HHEX, LOC124904228, ARL15, TOB2, STARD13, MTURN, ABHD15, PCDH10, AFG2B, ENSA, ZNF26, S1PR1, MKNK2, HES1, SAYSD1, IRX2, PLP1, ZNF296, ALG2, C8orf58, MFSD11, AREG, H2BC21, JUNB, POLM, RAD21, DCT, CPEB2, GPM6B, HES7, SKIDA1

Column: mmc5.xlsx-Sheet1-Unnamed_8
Genes (1634): B3GNT9, RBM15, DLG3, SYNDIG1, ADAT2, TRPM6, RASGRF2, FOXQ1, HAS3, FUS, ZNF350, TBC1D10B, CNOT8, MITD1, RBM47, PPM1B, KRABD2, UGCG, SMIM15, MIER2, PLS3, DDX19B, ATF3, OTUD6B, MDFIC, BPIFB4, LIAS, BCKDK, NFYB, CCN1, FKBP5, STN1, SLC16A2, SQLE, UACA, HSD11B2, PRPF38A, KCNS3, ASTN2, RUNX1T1, UPRT, TSNAX, CDC123, DMTN, LEO1, FUT4, WLS, ZNF296, EMILIN3, TRMT44, AJAP1, CREB3L2, ANOS1, STK17A, C2CD4A, DENND4B, TMEM87A, LRP5, MOCS2, KIAA2012, TMEM64, RSU1, ZXDC, NEK11, SMAD1, BCORL1, CGNL1, FIGN, GLUL, HSPB8, B4GALNT4, DDHD2, PCDH10, NREP, EPHA4, KLHL5, RASL11A, ERLEC1, ULBP1, MAST1, JPH1, ZNF586, EME2, TOB1, DPH3, ATP6V1G1, PEG10, MUC3A, RRAGB, ATXN1, CCNYL1, IQCK, PSME3IP1, CCNJL, SUV39H2, TESK2, ERC2, RPUSD4, FASTKD5, FJX1, NAP1L3, SRPX2, RSRC2, TYRO3, ODF2L, MAMSTR, CHD5, SLC30A9, PON2, PCDH7, SPATS2, PPARGC1B, CHMP2A, E4F1, CAND2, FTSJ3, ME2, PCDH1, MBNL2, BMAL2, SLC29A4, MSI1, TTC39C, AP3B2, KCNF1, PIGT, GTSE1, ISYNA1, TPM2, RB1CC1, TONSL, POLR3F, KLHL13, OLIG2, B3GNT2, TTC19, TAOK3, SIK3, FAM78A, USB1, NOB1, EED, TTYH2, NBR1, LRATD1, IDH1, RUFY3, RGS9BP, LGR6, PAF1, SNX9, CLIP1, ELMO1, PSPC1, ETV5, SCD5, YEATS4, SCG3, TMEM117, PHTF1, NEFH, TMEM158, RELL1, ARLN, MB21D2, CHMP4B, SYN2, LMF2, SPATS2L, RWDD1, CITED2, TBC1D4, ACVR1, DLX6, ISOC1, YIPF1, FGFR2, STRADB, TENT5C, TJP1, CPE, EPS15L1, TLE4, GOLPH3L, UBE2D3, TRA2B, ACADM, CCDC127, CPHXL, TRIM7, HHIP, SERINC1, EML4, LPAR1, CXADR, ZFP36L2, BECN1, CEBPA, ACBD4, EFNB1, ZNF605, GYG1, PHLDA1, GADD45B, DISP2, MAP3K21, POLH, HMGN5, EYA1, SNCA, CPEB2, STEEP1, BTBD2, ICA1L, LRP4, DCTN4, FBXO25, ATL2, EEF2, C9orf78, PDPN, PIPOX, GBP1, YWHAZ, ARL1, MYLIP, MANF, GOLM2, SLC1A2, TEAD3, TEAD4, OPTN, FUZ, TNFSF9, PCDH19, GPR63, NUDT4, VWCE, PRIM1, ATP2C1, GOLGA2, GPATCH11, GRK5, IER2, TWF1, H2AC17, CROT, ZMYND10, GAREM2, FBLN1, TXLNB, UTP14A, COQ7, CPXM1, POU2F1, CKB, TSPAN5, BZW2, EDA, MAP4K4, TLX3, PEX3, CFL2, ZNRF3, AGBL1, YRDC, MBLAC2, CADM1, RAD50, VCPKMT, ANKRD13A, ITPRIP, ZNF160, KLHL25, RCN1, CCDC3, ADM, KIT, GLMN, KLHL26, SLC16A10, CCDC25, PPP1R21, IDI1, AIMP1, CPNE1, NETO1, NOG, CCND1, HOMER1, VTI1B, ZMPSTE24, ZMAT2, CYP27C1, SYNDIG1L, ZNF25, KLF4, ANKK1, NEBL, SECISBP2, RABIF, SPAG1, MAPDA, DPP6, H2AX, GPR3, RPAP2, RASL11B, FGFBP3, ALDH1B1, SLC24A1, RNF220, LSAMP, LTA4H, ARMC5, RNASEH2C, MYOD1, RECK, NUDT21, PRR5, C11orf58, PCDHGB2, TPP1, CPNE4, MAP3K9, ANKRD1, ECHDC1, KLHL21, TTC13, STX3, BMPR1A, ANXA7, GBX2, SLC25A32, RGS6, RBM34, RGS5, MPPED1, AXIN2, SRPK2, SNX5, MARCHF3, SPARC, LRRC4, ECD, DOC2A, GATA2, LDLRAD4, ENAM, ACTG1, SUSD5, STK38, DGKI, CXCL12, SLC4A1AP, TENT4A, CACUL1, EFNA5, PTPN21, TCTN1, LMLN, FRAS1, GDE1, MARK1, GEMIN7, DENR, C2orf69, RRP36, CKM, SERGEF, TDRP, LRRC75A, ADRA1B, EAPP, RCOR2, TENM4, ADAMTS9, PDGFC, JUNB, ZFPL1, ZNF416, H2BC21, IFFO2, RBM6, AKAP12, FAM110B, CARD10, WDR1, FUBP1, CAP2, NTHL1, BCL6, TMEM209, CDC16, DNAJB1, CISD2, AJM1, SPTSSA, KCTD18, FZD1, NDUFAF6, LINGO1, CXCL8, TRIP4, WDR31, C10orf95, HNRNPM, NDUFA5, SETDB2, LRATD2, EPM2AIP1, MCCC2, SAFB2, CTNND2, SELENOO, AMH, LOC102724428, TRIQK, KLHL32, GLT8D2, AADAT, NME7, CADPS, ZNF691, ICAM5, RHOV, SRP54, ACBD3, TUBB4B, MRPS14, GABPB1, EFHD1, RBM8A, PRELP, SOX3, SLC34A2, IWS1, C2CD2, ZNF284, XRCC1, BCLAF1, ETFDH, KCNK9, NR6A1, ARAP1, NHERF1, CCDC7, FAIM, HAP1, SEPTIN7, ZC3H12A, ADM5, RRM2, CCDC121, RRAS, NCBP2, STRAP, NLN, AP1AR, MAP1S, RPAP3, CLDN2, LGALS3, DEPTOR, ZNF8, UBE2J1, N4BP2L2, BEX3, DOK5, ZBTB25, ARMCX5, MPP1, VAMP4, MAPK12, TRIM4, SYT1, DNAJC8, SPATA2, TSLIG3B, PARP6, GJA3, ZNF136, PTCHD1, MEX3C, SLC22A4, TUT7, ATXN7L2, SH3GLB1, GOLM1, TDG, KIF5B, SNTB1, CD44, COL16A1, ADRA1A, GPR160, RCN2, S100A2, ZNF438, KCNMB4, RBM3, SLC44A1, SUPT7L, RDX, BAIAP2, EGR2, DIO3, ZNF526, CCL2, ZCCHC3, MAP2K6, POC5, ANK3, ZNF559, TLCD3B, PRELID3B, CCAR1, WASHC2C, ADAMTS1, PLK3, KIDINS220, GTF2E1, UFD1, PHLPP1, ZNF354A, POLR1E, EGR3, GTPBP1, TRAPPC6B, PTGFRN, SH3KBP1, LOC124900276, DEPDC1B, TRIM49B, SYNJ2BP, CTSC, FBXO32, CDNF, ANKDD1A, NPTN, TANK, MTHFD2, AKAP6, KRCC1, AKNA, LETMD1, SEPTIN2, RTL9, SMC5, TLX2, USP35, RAB2B, MARS2, PAPSS1, ELAC1, SDC2, AVPI1, ZNF611, UGDH, NSFL1C, NXT2, PACRGL, TBC1D24, GPNMB, SEPHS1, CIZ1, SLC25A46, SCAMP1, ARMCX3, HIGD1A, FAM3C, NEUROG2, FOSB, PSMD12, KIAA1217, DNAJC10, SMARCD1, MILR1, ZNF264, LOX, SLC25A53, INHBB, SAR1B, PLOD2, EDARADD, DAZAP2, RAPGEF4, PSMC1, PTGR1, AXL, NIBAN2, RRAGD, PDHA1, MRPL10, DRC8, PLXNB3, CLDND1, GALNT15, CHMP3, ACTR6, GRIN2A, RIT1, DCUN1D5, BMP7, OGFR, MTHFD1, XXYLT1, THUMPD3, VPS29, LTV1, FAM177A1, PPP1R15A, ANKS6, SCML1, RNF115, EIF2S3, NRARP, PSMB3, THAP5, IER5L, EID1, HS3ST5, TAX1BP1, TUBA1C, H2AC8, ARMC9, RPL36A, ACTMAP, RMND1, ZSCAN4, SKP2, CDH19, MAB21L1, LBH, ANXA1, FAM219A, SAFB, CCKAR, RHOA, POC1B, ARHGDIB, VEGFA, GHITM, EIF4A2, ABCA1, SALL1, GREM2, SH3GL2, TMEM255A, TP73, PHF13, FBXL5, NAP1L2, LPCAT3, TMEM200B, DAGLB, IRF2BPL, GFRA1, NBEAL2, VPS37A, TRERF1, TCEAL1, FUBP3, BCL11A, UFSP1, RAP1GDS1, KIFAP3, CCDC9B, TTC8, ZSCAN5A, LRRC27, CCNG2, KCNK3, FBXL12, FOS, SF3B2, SLC35F4, MARCHF1, CNIH2, FBXO3, CA2, TRIM44, MARCKS, TBX3, TMCO6, TFCP2, KBTBD8, RABL2A, HMGN3, LIF, DNMBP, LZTFL1, NFATC2, COL8A1, DTD1, LOC124905331, STX18, ZNF207, EIF4G2, CBLN1, KCNIP4, MAPKAP1, PLCB2, PARD6B, SKIDA1, TFDP2, NAV1, DDO, GPBP1, NSG2, SENP2, NXF1, PTPN18, CRLS1, NT5DC2, ZNF485, ARMCX2, CDC20, LCA5L, ZNF14, ST6GALNAC5, HOXC6, SNAP23, DNAJC7, SMAD9, BYSL, CCDC50, ENTPD5, OLFM1, POGLUT2, PPP2R3C, TOB2, NES, CDKN2B, HSP90B1, TMEM132B, NALF1, IGSF3, DROSHA, SMC6, NANP, BCO1, GABRA5, PHF21A, DLX3, GOLIM4, DLG1, SFXN1, TIMP3, ZNF219, TMEM123, CILK1, BCL2L11, RNF20, RCBTB1, UFM1, GLYR1, CPNE8, DDN, PIMREG, FRG2C, RWDD4, PARS2, RPGR, ABL2, IMPA1, TTC32, RGMA, PDE11A, OSTM1, GALP, NR4A1, NDRG1, KPNA2, SLC2A9, WASHC2A, MAPK6, RNF13, MIDN, SPCS2, SFI1, UTP18, PDAP1, TMEM106C, CABLES2, OPCML, MRPS18C, MRAS, ENAH, PGGT1B, OTX1, KCTD15, EGR1, LYRM7, NELFA, UBQLN2, CENPA, SLU7, SOX9, STK38L, DPF3, SMG8, FMO5, WDR70, PFDN1, EPB41L1, ZNF248, LAYN, BARD1, PSMD6, TRAP1, MRO, STX7, CSTF2, LANCL2, LRRCC1, CHAC1, MTRF1, HAUS4, TYMS, DUSP5, CDKN2D, HPF1, PALM, HNRNPDL, CRISPLD1, SGK1, TBC1D15, DCTN6, SERTAD3, UBE2D4, GNGT2, POLG2, ZMYND11, ID2, IDS, L1TD1, BLZF1, PDE9A, GUSB, ZC3H10, TRAF7, IRX5, KCNH4, PARM1, CA11, PTPRJ, CDH15, ALAD, SLCO5A1, ATOSA, SNTB2, AAGAB, RNF4, MYOF, UBA3, DDX42, TGFB1, AMD1, CDT1, SREBF1, TM4SF18, C11orf68, IGFN1, VPS36, RASSF2, NTMT1, ZNF75D, CBX1, ARL2BP, LRRTM2, PRKD1, GRAMD2B, RSRP1, CTNNAL1, ALPK2, PHF20L1, CTSL, RBBP9, ZNF37A, PSMC6, DNAJB5, ZEB1, NPPC, SYNCRIP, SEC11C, LLPH, ZC3H14, CORO1A, MED28, IGFBP3, TGFBR2, MAVS, MMUT, IMPACT, PTPRB, INPPL1, SERPINB8, BMS1, PFKP, PAPSS2, ZC4H2, FIRRM, OSBPL10, GTF2IRD1, NPAS3, ETS1, CUX2, ZBTB38, L3MBTL3, PCBP3, IGF2, MTF1, CHMP2B, MYLK, RMC1, NUDT16, PCDH17, SSRP1, TNPO3, TMEM132C, INTS11, CINP, SPA17, DOHH, TMBIM4, MTCL1, MET, BEX4, H3C12, FBRSL1, USP44, DLX2, POLR3C, VCL, SETD4, E2F5, KLHL11, NEK3, BRD7, HES7, CEP63, WFIKKN2, SACK1D, DYNC2I1, DDX1, ATXN2L, MAP3K8, VLDLR, MLX, SORBS2, RIPK1, WBP11, ADAMTS2, FAM78B, ICAM1, C1S, TM7SF2, SRSF5, CNKSR2, IFT74, AHCYL1, VEZT, PER3, NUB1, GOLGA5, NEDD4L, PLK2, C6orf141, DLX4, CXCR4, HORMAD1, H2BC15, PDCD6IP, PLRG1, MED29, ZNG1A, H3Y2, AIG1, SLC4A7, AMZ1, IK, ZNF793, PRKCA, LAPTM4A, CBARP, VCF2, TRIM28, TRIM66, CACNG4, BIVM, PRKAR1A, RIOX2, CCDC163, MAST2, ZNF138, LNPK, ARL4D, POU6F2, IGDCC3, DNM1L, CAMSAP3, CDC42EP4, CISH, GABPA, GRIP1, GDAP1, TUBB2A, BICD2, EIF2AK1, CACNG5, DZIP1, ARMCX5-GPRASP2, CHURC1, HMGCS1, BAMBI, CBX8, PLEKHA7, RAB31, TCEAL4, SLC25A22, ORC3, CDKN1B, EXOC1, NECAB3, PTDSS1, RFC1, FCER2, OFD1, RASL10B, SIAH3, FHL3, NUDT19, LOXL4, PKM, INSM2, ALG6, IL21R, CRACDL, ULBP3, HTR1A, FAM171A2, CRTAC1, SLIT3, ZNF174, AFF2, ZNF16, IL17D, VGF, CALB1, SEMA3A, RFPL4AL1, SNAP29, CEP43, MACIR, PHGDH, ANKRD42, EFNA3, RSPH3, SYT6, UBTF, TRAPPC14, UFSP2, MAPK9, NGFR, MRPS2, OIP5, NPTX2, ASPH, GID4, CYB5D1, ASAH2B, BICRA, CBX6, CRISPLD2, ST18, CA8, METTL6, HIC2, RPL3, AURKA, ZNF250, SPRY1, EFNB2, JMJD6, SHB, H1-0, ERMP1, FOXI3, BNIP3L, PPTC7, SLC6A8, UBAP2L, PSMD11, GPD1, DCUN1D3, AEN, GALNT16, ACSL6, LONRF3, LIG4, PTGR2, EEPD1, GPBP1L1, RMDN2, PTGS1, H3Y1, PKN3, GDA, TRA2A, PPRC1, IFI44, CRBN, FAM161B, IL13RA1, TAF7, HNF4G, DEMA1, FYTTD1, H4C3, PROSER2, CABP5, ROR1, RAB7A, TSPAN12, ZNF181, GLT1D1, BTG2, KLHL12, PAIP1, EPHB3, AQP1, HNRNPA1L2, ITGA6, FAM135B, CCDC106, STIM2, FRMD3, KCNJ2, TOX3, PCDH8, IL1RAP, GALNT14, AASS, SULF2, RASD1, BLMH, SNX18, NUDT5, WASF1, RBM18, CKS2, IRX2, SCRN3, GRPEL2, KLF10, SLC25A19, BICD1, FBLN7, CA10, BTF3L4, THEM6, MAN1A1, SRPX, CTTNBP2, RBM10, ERP44, PAQR8, TMEM260, MAPK4, PSMC2, SMAP1, TOM1L1, ETFRF1, NRXN3, PTGFR, TUBB2B, RBM24, ZNF581, PLPP4, NDRG2, HOXD1, PLXNA4, ADAT3, KAT7, TTC1, PDIA3, RBM39, STAG2, ADAMTS4, GALNT1, SNAI2, KCNK12, UBA5, HTATSF1, ST7, MON1B, MKNK2, PUS7, NEK1, ACSS1, POU3F3, STS, CYP27B1, TSPAN7, DKK3, HSPA5, LSMEM1, HYCC2, ASL, EBNA1BP2, SNX16, RBM4B, TBC1D30, COMMD2, OSGIN1, TPD52, PLD6, RRP15, FGD5, LOC124904228, LOC102724813, NSMCE2, C5orf15, PKMYT1, TCHP, RNASEH1, NT5C2, XYLT2, JAG2, PLEKHG3, NIPSNAP2, TRMT1L, CPNE5, NANOS1, ZNF568, GCNT1, MAP1A, PPP1R2, C14orf132, ODAD4, MARK3, MSL3, PLXNA3, KCNMA1, DDIT4, TLE1, NOCT, LIMCH1, HSD17B2, XPOT, RNF44, LMO2, EIF3L, PLAUR, CREB5, SLC39A6, SOX8, LAMTOR3, NAT9, SLC18A3, MSX2, ARG2, ZNF703, CCDC85A, PTPRZ1, INSR, TTC14, CPLX2, HSPA9, C5orf22, GINS3, TMTC1, SOX11, PARVA, CTU1, TNFRSF21, ADRB2, FAM76B, METAP1, MAFA, CDCA4, CSKMT, POLR2A, ELK3, ZNF519, HIF1A, CARD6, LRCH4, DUSP7, CDHR1, PASK, CAAP1, RBM45, SEC61G, CTNNBL1, TRIM48, ZNF850, PLA2G12A, P3H3, NLK, MTIF2, DPYSL5, DUSP1, LGALS8, ZIC3, RABGAP1L, CHGB, DYNLT3, EIF5, MMD, PRMT2, KCNC4, PGBD1, UBLCP1, SH3BP5, MAPK3, GRSF1, HGSNAT, GSTA4, DNAJC25, TERF1, GRIK2, ZHX1, DUSP10, LZIC, KMT2B, CWC22, GNG2, KRIT1, SLC43A1, EFR3B, EPB41L3, IER5, EWSR1, AKAP10, CHCHD7, TPM4, CEP76, SEC61A2, EIF4G3, VPS45, SNAP91, CADPS2, POP4, NUCLEOLIN, CLDN1, CNN3, CDCA8, ZNF154, KIF18B, EEA1, SLC45A3, S100A6, HADH, ING1, BRAP, TCEAL9, TRIL, PLCD3, KLHDC2, TRAK1, NCSTN, INF2, RFC5, GAN, CASKIN1, MAML2, TAFA4, TPM1, DHX29, DNAJB11, MAP3K6, MMP16, PHOX2A, GTF2E2, TRIM58, LARGE2, FAM114A2, SF3B1, SNAI1, LSM11, FDXR, EPHA3, CCPG1, GPALPP1, ITFG1, LIMA1, AGAP3, HCN2, NNAT, POLR1B, INIP, PBLD, PSMA4, PLAA, DAAM2, GRAMD1C, PNMA1, CRLF3, KTN1, GHR, MDGA2, SGTB, PRMT2IP, KCND2, CSGALNACT2, PSRC1, ODF2, NEURL1B, HELQ, SRSF6, PLEKHO2, BBS7, TMEM245, HK1, SAMD11, S100A1, TEX14, ABCE1, CEP162, SCN3B, ARHGAP32, RFPL4B, SLC33A2, SERINC3, LDHA, SFRP1, DMD, PDCD10, MLLT11, CLIC2, ABTB2, SAMD15, RAB6A, BEX1, STAMBP, RGS8, ARL6, HOMER2, MNAT1, CKAP4, CTDSPL, SF3A3, CAMK1D, ATP2B4, ARC, KIFC2, DALRD3, JAG1, ZNHIT6, AGO3, MIMS2, TWSG1, ZNF664, SAPCD2, SOWAHC, EPHA5, DOK6, NOLC1, VTA1, CPT2, MAP6, TMED2, CRELD2, PWP1, CDC25A, TRAM1, SLC25A21, FAM193B, ZDHHC8, CHMP1B, RABL2B, CMBL, SOX5, SLC25A23, PARVG, NDRG3, CABP7, RNF182, CCNF, SFPQ, ACTR3, ARHGAP12, BCLAF1P2, DRC9, PLPP3, ZNF574, BABAM2, TFAP2C, AMZ2, MEX3B, UBE2Q1, CAPN15, ELL, KCTD6, LRRFIP2, UBL3, SPRY2, ALKBH3, OSBPL3, ALPG, POLM, ZNF512, ALKBH8, THRB, ANAPC15, FNBP1L, KRABD5, UROS, SPARCL1, MAST3, EZR, TCEAL8, CPT1C, DUSP6, NOTCH1, GCLM, TUBA4A, NXNL1, CMPK1, APTX, GRID1, RAI1, ZNF146, ZNF326, FOXO1, RGS3, PPID, MID1IP1, PCIF1, CRX, SLC20A1, MSANTD4, TMEM74, PKDCC, SATB2, IFT88, IVNS1ABP, RALB, IGSF9, NOS2, GDF11, GALNT18, PPIF, SMAD6, PDIA6, CRYAB, SPAG16, USP2, ZNF844, FARP1, DDX28, C4orf33, CALM1, CALCOCO1, CCDC149, LNP1, DENND2B, DUSP4, FCGRT, TIPRL, ZNF480, SAP30BP, LIPG, PSMD1, GLIPR2, CNTN4, SPTLC1, ZC3H12B, MIA3, THBS1, RAD54L, CYRIB, TXNDC15, LIX1L, DUXB, KLF7, SEMA3F, RYR2, ALCAM, DAND5, TGFBR3, DHFR2, NARS1, CMTM3, ABCC5, ACBD7, RPS10, CNNM3, RARS2, PRICKLE1, ARHGAP45, PROS1, MATCAP2, CDK10, OS9, IFT54, SERTAD1, TBC1D23, LMO3, TAF9B, RXYLT1, OSGIN2, REEP5, ALKBH1, RPE65, ANO7, RHOC, GRAMD1A, OSBPL9, PLEKHA6, ZNF503, RASGEF1B, CBX4, RTN1, ODR4, ACTR3C, RRAD, CDK1, GALNT11, VEGFC, STARD13, CLN5, IFT81, MPHOSPH10, EIF1AY, INHBE, TMEM263, RXRG, SLC29A2, SWI5, HES4, IRF2BP2
